Source: Rummagene, which extracts columns of genes from supplementary tables. Genes are given as human symbols even where the study used another organism, and not in the table's order.

Genes (23): VIRMA YTHDF3 IGF2BP2 YTHDF2 ALKBH5 FTO HNRNPC CBLL1 YTHDF1 ZC3H13 YTHDC2 METTL3 RBM15B IGF2BP3 RBMX IGF2BP1 HNRNPA2B1 RBM15 WTAP ZCCHC4 METTL14 METTL16 YTHDC1
Column: DataSheet1.xlsx-m6a_genes-symbol
Caption: Click here for additional data file

Paper: PMC10083285
